Paper: PMC12331966 (part 3 of 4)
Source: Rummagene, which extracts columns of genes from supplementary tables. Genes are given as human symbols even where the study used another organism, and not in the table's order.

Column: 41467_2025_62619_MOESM7_ESM.xlsx-MEME_4sU-Unnamed_8
Genes (792): AACS, ABCC5, ACACB, ACADSB, ACP2, ACSL4, ACTR10, ACTR3, ADAM19, ADRM1, AFAP1L1, AFF1, AFF4, AGAP6, AGBL3, AHCYL1, AHCYL2, AHDC1, AIP, AK5, ALG12, ALKBH5, AMPD3, ANGPTL1, ANKRD18B, ANKRD46, ANKRD49, ANP32E, ANXA7, AP5B1, APH1A, APOBEC3C, APOBEC3D, APOL2, APOL6, APPBP2, APPL2, ARCN1, ARFGEF2, ARHGAP22, ARHGEF12, ARHGEF35, ARHGEF6, ARID5B, ARIH2, ARL2BP, ARL4C, ARMC6, ARMC8, ASAP3, ASF1B, ASPNAT, ATAD2B, ATF7, ATG14, ATG4B, ATP6AP1, ATP6V1E1, ATP8A1, ATXN3, ATXN7L1, B2M, B3GALNT2, B4GALT2, BAG6, BCAP31, BCL7A, BCLAF1, BICD1, BICD2, BLOC1S2, BLTP2, BMP1, BNIP1, BRIP1, BSN, C11orf65, C14orf39, C19orf53, C1QTNF2, C1orf115, C1orf74, C6orf120, CA13, CACNA2D1, CALCOCO2, CAMK2D, CAMKMT, CANX, CAPRIN2, CAPS, CASKIN2, CASP7, CAV1, CBFB, CBLB, CCDC124, CCDC125, CCDC148, CCT6A, CD2BP2, CDC14B, CDC42BPA, CDCA8, CDK17, CDK4, CDK9, CDSN, CENPO, CEP192, CEP44, CERS6, CHAMP1, CHD4, CHD6, CHD8, CHIC1, CHKA, CHN1, CHRAC1, CHRNB1, CHST14, CHST2, CINP, CITED4, CKAP5, CLDN1, CLIC1, CLIC5, CLIP2, CLN8, CNKSR3, CNPY4, COG5, COMT, COPRS, COPS6, CORO1B, CORO1C, CPA4, CRIPT, CRK, CRNKL1, CRY2, CSMD1, CSNK1A1, CSNK2A2, CSTF3, CTBS, CTNNB1, CTPS2, CTSC, CUL5, CWF19L2, CXXC1, CYB561D1, CYFIP2, DACT1, DCDC2, DCHS2, DCTN4, DCUN1D1, DDAH1, DDRGK1, DDTL, DDX49, DENR, DERL2, DET1, DHRS4, DIS3, DNAJC16, DSC2, DSCAM, DTHD1, DTNA, DTWD2, DVL1, DVL2, DYM, ECHS1, EDC3, EDEM1, EFCAB10, EFCAB11, EHBP1, EHD4, EIF1AX, EIF2S1, EIF3M, EIF5A2, ELL, ELMOD1, ELMOD2, ELOF1, EML3, ENPP1, EPM2A, ERBB4, ERCC1, ERICH1, ERP44, ESCO1, ESD, ESRRB, ESYT2, ETS1, ETV1, EXOSC9, F8, FAABTP, FAHD1, FAHD2A, FAM131A, FAM13A, FAM193A, FAM20B, FAM50B, FANCC, FARSA, FBLIM1, FBXO31, FDX1, FGD6, FGF5, FGFRL1, FILIP1L, FKBP10, FKBP14, FLOT1, FMR1, FOXO1, FOXO3, FTSJ3, FUT8, FXR1, FXR2, FZD1, GABRA3, GABRA4, GAGE1, GALNT16, GAPVD1, GAS2, GCAT, GCC2, GCLC, GCNT2, GEMIN8, GFOD1, GFRA1, GHR, GID8, GIN1, GINS1, GIT1, GLUD1, GLYR1, GM2A, GMFB, GNAI1, GNB5, GPC5, GPR161, GPR176, GPR82, GPX2, GRIN2B, GTF2H3, GTF3C2, HDAC2, HDAC5, HECW2, HERC1, HERC4, HHAT, HIGD1B, HIPK3, HIRIP3, HMGB3, HMOX2, HNRNPK, HNRNPU, HOXA10, HOXA3, HOXC5, HOXD3, HOXD9, HP1BP3, HPS1, HRAS, HRK, HS6ST1, HUWE1, ICA1, IFI44, IFT46, IL1R1, IL6R, INPP5A, INTS5, INTS9, IPO11, IQGAP3, IRAK4, IRF2, ISY1, ITGA11, ITGA2, ITGB3, JAM2, KANK3, KANSL1L, KANSL3, KAT2A, KCNC1, KCNH8, KCNS2, KCTD21, KDM4A, KHDRBS1, KIAA1191, KIAA1328, KIF11, KIF13B, KIF1B, KIF24, KIF26A, KLHL18, KPNA4, KRT10, KSR2, LAMA5, LAMC1, LAMP3, LARP4B, LBR, LBX2, LCAT, LCTL, LDHAL6A, LENG8, LEPROTL1, LGI2, LIFR, LIMK2, LIN7A, LMBRD2, LMX1B, LONRF3, LPGAT1, LPIN2, LRP1, LRRC27, LRRIQ3, LUZP1, MAB21L2, MACROD1, MAD1L1, MAGEA1, MAP2K7, MAP3K3, MAP3K7CL, MAP9, MAPK10, MAPK8IP1, MAPK8IP2, MARK2, MAST4, MAX, MBNL3, MBP, MCMBP, MDH1B, ME2, MED4, MED7, METAP2, METTL14, MIER2, MIMS2, MIS18A, MISO1, MITF, MIXL1, MLLT11, MMAB, MMP2, MMRN2, MON2, MROH9, MRPL16, MRPL27, MRPL38, MRPL44, MRTO4, MSL3, MSRB3, MTF1, MTFMT, MTFR1, MTMR3, MTMR8, MTUS1, MVB12B, MYH11, MYL12A, MYLK4, MYO1E, NAA25, NAA50, NAB2, NADSYN1, NALF1, NCKAP1, NCOA1, NDUFA5, NDUFB7, NDUFC2, NDUFV3, NEO1, NETO2, NID1, NIP7, NLRC5, NMD3, NMNAT3, NMRAL1, NOC3L, NOX4, NPR3, NPTN, NR3C2, NSMF, NUDCD1, NUDCD2, NUP188, ODF2, OGFOD1, OLFM2, ONECUT2, OSBP, OSBPL2, OSMR, P2RX5, P2RY2, PABIR1, PAFAH1B1, PAQR6, PARD6B, PAX9, PBXIP1, PCBP2, PCDHA5, PCDHGB6, PCSK1, PDE1C, PDE4DIP, PDGFA, PDGFB, PDGFC, PDGFD, PEF1, PERP, PEX11A, PEX19, PFDN1, PFKM, PGAP1, PGK1, PGP, PGRMC2, PHAF1, PHLPP2, PI15, PIGN, PIK3C2A, PIM1, PITPNC1, PLCB1, PLCG2, PLS1, PLXND1, PODXL2, POLR3F, POLR3G, POPDC1, POU3F2, POU6F2, PPIP5K2, PPP1R11, PPP1R12B, PPP1R2, PPP2R2D, PPP2R5A, PPP2R5C, PPRC1, PRDM2, PRDM5, PREX2, PRICKLE3, PRKACB, PRKG1, PRMT5, PRPS1, PSEN1, PSMB7, PSMC3IP, PSMD1, PSMD11, PTDSS1, PTEN, PTMS, PTPN21, PTPN4, PTPN9, PTPRA, PTPRT, PUM1, PYCR1, PYGO2, QSOX1, QTMAN, RAB11FIP1, RAB11FIP3, RAB21, RAB23, RAB2A, RAB36, RAB39A, RAB3D, RAB40B, RABEPK, RAD51, RALGAPA2, RAPGEF2, RARG, RASSF7, RCAN1, RCL1, RECK, RECQL5, RETSAT, RFT1, RFWD3, RGS5, RHBDF2, RHNO1, RHOBTB2, RING1, RNASEH2C, RNF145, RNF146, RNF2, RNF26, RPL22L1, RPRD1B, RPS6KA4, RRAS, RRM2, RTCA, RUNX3, RWDD2B, S100A16, SACM1L, SAE1, SAMD5, SAMD9L, SAP30L, SAR1B, SCAI, SCIMP, SDC2, SDCCAG8, SEC14L1, SECISBP2L, SEMA3A, SENP2, SERHL2, SESN1, SESN3, SESTD1, SETD1A, SFPQ, SFRP1, SH3BP2, SHB, SHF, SIGMAR1, SIKE1, SIRT5, SKA2, SLC12A2, SLC13A3, SLC16A14, SLC19A3, SLC22A15, SLC23A1, SLC25A35, SLC25A42, SLC25A6, SLC30A5, SLC33A1, SLC35D1, SLC37A3, SLC39A1, SLC39A7, SLC39A8, SLC47A1, SLC7A6OS, SLCO5A1, SMCHD1, SMG1, SMIM7, SMURF2, SNTA1, SNTB1, SNX13, SOS2, SOX2, SP4, SPAG16, SPCS2, SPG11, SPICE1, SPIN1, SPOPL, SPRYD7, SPTLC1, SPTLC3, SPTSSA, SRD5A3, SRPRB, SRSF4, SRXN1, SSBP2, SSH3, ST6GALNAC6, ST8SIA5, STK24, STMN3, STX17, SULT1E1, SUMO1, SUMO2, SUMO3, SUPT4H1, SUPT5H, SURF6, SYDE1, SYS1, SYT5, SYTL4, TAF4, TAPT1, TARS2, TBC1D16, TBC1D30, TDP1, TEAD3, TECPR2, TEF, TFAP2A, TFCP2, TFR2, TFRC, THAP5, THRB, TIMP1, TIPIN, TJP1, TK2, TM2D1, TMCC1, TMED1, TMEM128, TMEM14C, TMEM167A, TMEM203, TMEM256, TMEM50B, TMPPE, TNFAIP1, TNFSF13, TNK1, TOR1AIP2, TOX, TOX2, TP53, TP53RK, TRAPPC6A, TRIM11, TRIM16, TRIM21, TRIM71, TRIO, TRIQK, TRNT1, TSPAN31, TSPAN9, TTC21B, TTC7B, TTPA, TUBG1, TWF1, TWSG1, TXN2, TXNDC9, TYW1, U2AF2, UBA6, UBE2G1, UBE2J2, UBE2Q1, UBE4B, UBLCP1, UBOX5, UBR1, UBXN2A, UCK1, UCKL1, UFL1, UFM1, USP19, USP28, USP30, USP36, USP40, USP47, VAX1, VCF1, VCPIP1, VMA12, WBP11, WDFY3, WDR45B, WDR7, WIPI2, WNT4, XPO6, XRRA1, YEATS4, YOD1, YWHAZ, ZC3H11A, ZCCHC17, ZDHHC5, ZER1, ZFX, ZIK1, ZKSCAN3, ZMPSTE24, ZNF100, ZNF195, ZNF207, ZNF212, ZNF226, ZNF236, ZNF285, ZNF3, ZNF345, ZNF362, ZNF417, ZNF461, ZNF470, ZNF486, ZNF490, ZNF492, ZNF518B, ZNF526, ZNF543, ZNF549, ZNF561, ZNF571, ZNF610, ZNF623, ZNF626, ZNF677, ZNF678, ZNF687, ZNF697, ZNF750, ZNF75D, ZNF765, ZNF776, ZNF777, ZNF782, ZNF827, ZNF845, ZNF891, ZNF90, ZRANB1

Column: 41467_2025_62619_MOESM7_ESM.xlsx-MEME_4sU-Unnamed_9
Genes (800): AACS, AATF, ABCC5, ACACA, ACACB, ACADSB, ACP2, ACSL4, ACTR10, ACTR3, ADAM19, ADRM1, AFAP1L1, AFF1, AFF4, AGAP6, AGBL3, AHCYL1, AHCYL2, AHDC1, AIP, AK5, ALG12, ALKBH5, AMPD3, ANGPTL1, ANKRD18B, ANKRD46, ANKRD49, ANP32E, ANXA7, AP5B1, APH1A, APOBEC3C, APOBEC3D, APOL2, APOL6, APPBP2, APPL2, ARCN1, ARFGEF2, ARHGAP22, ARHGEF12, ARHGEF35, ARHGEF6, ARID5B, ARIH2, ARL2BP, ARL4C, ARMC6, ARMC8, ASAP3, ASF1B, ASPNAT, ATAD2B, ATF7, ATG14, ATG4B, ATP6AP1, ATP6V1E1, ATP8A1, ATXN3, ATXN7L1, B2M, B3GALNT2, B4GALT2, BAG6, BCAP31, BCL7A, BCLAF1, BICD1, BICD2, BLOC1S2, BLTP2, BMP1, BNIP1, BRIP1, BSN, C11orf65, C14orf39, C19orf53, C1QTNF2, C1orf115, C1orf74, C6orf120, CA13, CACNA2D1, CALCOCO2, CAMK2D, CAMKMT, CANX, CAPRIN2, CAPS, CASKIN2, CASP7, CAV1, CBFB, CBLB, CCDC124, CCDC125, CCDC148, CCT6A, CD2BP2, CDC14B, CDC42BPA, CDCA8, CDK17, CDK4, CDK9, CDSN, CENPO, CEP192, CEP44, CERS6, CHAMP1, CHD4, CHD6, CHD8, CHIC1, CHKA, CHN1, CHRAC1, CHRNB1, CHST14, CHST2, CINP, CITED4, CKAP5, CLDN1, CLIC1, CLIC5, CLIP2, CLN8, CNKSR3, CNPY4, COG5, COMT, COPRS, COPS6, CORO1B, CORO1C, CPA4, CRIPT, CRK, CRNKL1, CRY2, CSMD1, CSNK1A1, CSNK2A2, CSTF3, CTBS, CTNNB1, CTPS2, CTSC, CUL5, CWF19L2, CXXC1, CYB561D1, CYFIP2, DACT1, DCDC2, DCHS2, DCTN4, DCUN1D1, DDAH1, DDRGK1, DDTL, DDX49, DENR, DERL2, DET1, DHRS4, DIS3, DNAJC16, DSC2, DSCAM, DTHD1, DTNA, DTWD2, DVL1, DVL2, DYM, ECHS1, EDC3, EDEM1, EFCAB10, EFCAB11, EHBP1, EHD4, EIF1AX, EIF2S1, EIF3M, EIF5A2, ELL, ELMOD1, ELMOD2, ELOF1, EML3, ENPP1, EPM2A, ERBB4, ERCC1, ERICH1, ERP44, ESCO1, ESD, ESRRB, ESYT2, ETS1, ETV1, EXOSC9, F8, FAABTP, FAHD1, FAHD2A, FAM131A, FAM13A, FAM193A, FAM20B, FAM50B, FANCC, FARSA, FBLIM1, FBXO31, FDX1, FGD6, FGF5, FGFRL1, FILIP1L, FKBP10, FKBP14, FLOT1, FMR1, FOXO1, FOXO3, FTSJ3, FUT8, FXR1, FXR2, FZD1, GABRA3, GABRA4, GAGE1, GALNT16, GAPVD1, GAS2, GCAT, GCC2, GCLC, GCNT2, GEMIN8, GFOD1, GFRA1, GHR, GID8, GIN1, GINS1, GIT1, GLUD1, GLYR1, GM2A, GMFB, GNAI1, GNB5, GPC5, GPR161, GPR176, GPR82, GPX2, GRIN2B, GTF2H3, GTF3C2, HDAC2, HDAC5, HECW2, HERC1, HERC4, HHAT, HIGD1B, HIPK3, HIRIP3, HMGB3, HMOX2, HNRNPK, HNRNPU, HOMEZ, HOXA10, HOXA3, HOXC5, HOXD3, HOXD9, HP1BP3, HPS1, HRAS, HRK, HS6ST1, HUWE1, ICA1, IFI44, IFT46, IL1R1, IL6R, INPP5A, INTS5, INTS9, IPO11, IQGAP3, IRAK4, IRF2, ISY1, ITGA11, ITGA2, ITGB3, JAM2, KANK3, KANSL1L, KANSL3, KAT2A, KCNC1, KCNH8, KCNS2, KCTD21, KDM4A, KHDRBS1, KIAA1191, KIAA1328, KIF11, KIF13B, KIF1B, KIF24, KIF26A, KLHL18, KPNA4, KRT10, KSR2, LAMA5, LAMC1, LAMP3, LARP4B, LBR, LBX2, LCAT, LCTL, LDHAL6A, LENG8, LEPROTL1, LGI2, LIFR, LIMK2, LIN7A, LMBRD2, LMX1B, LONRF3, LPGAT1, LPIN2, LRP1, LRRC27, LRRIQ3, LUZP1, MAB21L2, MACROD1, MAD1L1, MAGEA1, MAP2K7, MAP3K3, MAP3K7CL, MAP9, MAPK10, MAPK8IP1, MAPK8IP2, MARK2, MAST4, MAX, MBNL3, MBP, MCMBP, MDH1B, ME2, MED4, MED7, METAP2, METTL14, MIER2, MIMS2, MIS18A, MISO1, MITF, MIXL1, MLLT11, MMAB, MMP2, MMRN2, MON2, MROH9, MRPL16, MRPL27, MRPL38, MRPL44, MRPL45, MRTO4, MSL3, MSRB3, MTF1, MTFMT, MTFR1, MTMR3, MTMR8, MTUS1, MVB12B, MYH11, MYL12A, MYLK4, MYO19, MYO1E, NAA25, NAA50, NAB2, NADSYN1, NALF1, NCKAP1, NCOA1, NCOA4, NDUFA5, NDUFB7, NDUFC2, NDUFV3, NEO1, NETO2, NID1, NIP7, NLRC5, NMD3, NMNAT3, NMRAL1, NOC3L, NOX4, NPR3, NPTN, NR3C2, NSMF, NUDCD1, NUDCD2, NUP188, ODF2, OGFOD1, OLFM2, ONECUT2, OSBP, OSBPL2, OSMR, P2RX5, P2RY2, PABIR1, PAFAH1B1, PAQR6, PARD6B, PAX9, PBXIP1, PCBP2, PCDHA5, PCDHGB6, PCSK1, PDE1C, PDE4DIP, PDGFA, PDGFB, PDGFC, PDGFD, PEF1, PERP, PEX11A, PEX19, PFDN1, PFKM, PGAP1, PGK1, PGP, PGRMC2, PHAF1, PHLPP2, PI15, PIGN, PIK3C2A, PIM1, PITPNC1, PLCB1, PLCG2, PLS1, PLXND1, PODXL2, POLR3F, POLR3G, POM121C, POPDC1, POU3F2, POU6F2, PPIP5K2, PPP1R11, PPP1R12B, PPP1R2, PPP2R2D, PPP2R5A, PPP2R5C, PPRC1, PRDM2, PRDM5, PREX2, PRICKLE3, PRKACB, PRKG1, PRMT5, PRPS1, PSEN1, PSMB7, PSMC3IP, PSMD1, PSMD11, PTDSS1, PTEN, PTMS, PTPN21, PTPN4, PTPN9, PTPRA, PTPRT, PUM1, PYCR1, PYGO2, QSOX1, QTMAN, RAB11FIP1, RAB11FIP3, RAB21, RAB23, RAB2A, RAB36, RAB39A, RAB3D, RAB40B, RABEPK, RAD51, RALGAPA2, RAPGEF2, RARG, RASSF7, RCAN1, RCL1, RECK, RECQL5, RETSAT, RFT1, RFWD3, RGS5, RHBDF2, RHNO1, RHOBTB2, RING1, RNASEH2C, RNF145, RNF146, RNF2, RNF26, RPL22L1, RPRD1B, RPS6KA4, RRAS, RRM2, RTCA, RUNX3, RWDD2B, S100A16, SACM1L, SAE1, SAMD5, SAMD9L, SAP30L, SAR1B, SCAI, SCIMP, SDC2, SDCCAG8, SEC14L1, SECISBP2L, SEMA3A, SENP2, SERHL2, SESN1, SESN3, SESTD1, SETD1A, SFPQ, SFRP1, SH3BP2, SHB, SHF, SIGMAR1, SIKE1, SIRT5, SKA2, SLC12A2, SLC13A3, SLC16A14, SLC19A3, SLC22A15, SLC23A1, SLC25A35, SLC25A42, SLC25A6, SLC30A5, SLC33A1, SLC35D1, SLC37A3, SLC39A1, SLC39A7, SLC39A8, SLC47A1, SLC7A6OS, SLCO5A1, SMCHD1, SMG1, SMIM7, SMURF2, SNTA1, SNTB1, SNX13, SOS2, SOX2, SP4, SPAG16, SPCS2, SPG11, SPICE1, SPIN1, SPOPL, SPRYD7, SPTLC1, SPTLC3, SPTSSA, SRD5A3, SRPRB, SRSF4, SRXN1, SSBP2, SSH3, ST6GALNAC6, ST8SIA5, STK24, STMN3, STX17, SULT1E1, SUMO1, SUMO2, SUMO3, SUPT4H1, SUPT5H, SURF6, SYDE1, SYS1, SYT5, SYTL4, TAF4, TAPT1, TARS2, TBC1D16, TBC1D30, TDP1, TEAD3, TECPR2, TEF, TFAP2A, TFCP2, TFR2, TFRC, THAP5, THRB, TIMP1, TIPIN, TJP1, TK2, TM2D1, TMCC1, TMED1, TMEM128, TMEM14C, TMEM167A, TMEM203, TMEM256, TMEM50B, TMPPE, TNFAIP1, TNFSF13, TNK1, TOR1AIP2, TOX, TOX2, TP53, TP53RK, TRAPPC6A, TRIM11, TRIM16, TRIM21, TRIM71, TRIO, TRIQK, TRNT1, TSPAN31, TSPAN9, TTC21B, TTC7B, TTPA, TUBG1, TWF1, TWSG1, TXN2, TXNDC9, TYW1, U2AF2, UBA6, UBE2G1, UBE2J2, UBE2Q1, UBE4B, UBLCP1, UBOX5, UBR1, UBXN2A, UCK1, UCKL1, UFL1, UFM1, USP19, USP28, USP30, USP36, USP40, USP47, VAX1, VCF1, VCPIP1, VMA12, WBP11, WDFY3, WDR45B, WDR7, WIPI2, WNT4, XPO6, XRRA1, YEATS4, YOD1, YWHAZ, ZC3H11A, ZCCHC17, ZCCHC3, ZDHHC5, ZER1, ZFX, ZIK1, ZKSCAN3, ZMPSTE24, ZNF100, ZNF195, ZNF207, ZNF212, ZNF226, ZNF236, ZNF285, ZNF3, ZNF345, ZNF362, ZNF417, ZNF461, ZNF470, ZNF486, ZNF490, ZNF492, ZNF518B, ZNF526, ZNF543, ZNF549, ZNF561, ZNF571, ZNF610, ZNF623, ZNF626, ZNF677, ZNF678, ZNF687, ZNF697, ZNF750, ZNF75D, ZNF765, ZNF776, ZNF777, ZNF782, ZNF827, ZNF845, ZNF891, ZNF90, ZRANB1

Column: 41467_2025_62619_MOESM7_ESM.xlsx-MEME_RIP_4sU-MEME_suit_analysis_for_the_intersection_data_of_4sU-Seq_and_RIP-Seq_related_to_Fig_6A; 41467_2025_62619_MOESM7_ESM.xlsx-MEME_RIP_4sU-Unnamed_1
Genes (144): AAGAB, ABT1, ACBD3, ADAT2, AKAP7, ALDH18A1, AMD1, ANP32E, AP3B1, ARMCX5, ATP11B, ATP6AP1, CAPZA1, CCDC34, CCT8, CDCA8, CDK14, CEP63, CLIC4, CNBP, CNIH1, CSNK2A1, DNAJC6, DTWD1, DUSP11, DYNC1I2, DYNC2LI1, EDC3, ELL, ETS1, FAR2, FBXO3, GID8, GNPDA2, GRIN2B, GTF2E2, GTPBP8, HBS1L, HDAC2, HDAC5, HERPUD2, HIPK3, IFT81, INPP5A, ITGA6, ITSN1, KIF1B, LAMP2, LAMP3, LARP1B, LEPROTL1, LRRC27, LSM14B, MAP3K3, MCTP1, METAP2, METTL17, MIS18A, MORF4L1, MOXD1, MRTO4, MTFR1, NALCN, NDUFAF4, NMD3, NPLOC4, NQO1, NUB1, OARD1, ODF2, PAFAH1B1, PAFAH1B2, PDIA6, PGM2, PIP4K2C, PITPNC1, POC5, POPDC1, PPIA, PPP2R5A, PPP3CA, PRKAR1A, PSMD11, PSMD5, QTMAN, RALGPS2, RAN, RAP1B, RBM45, RDX, RECQL, RHNO1, RNF38, RORA, RPAP3, RUFY2, SAR1A, SEC63, SEPSECS, SFPQ, SIKE1, SLC25A20, SMIM7, SNTB1, SPATS2, SPIN1, SRPRB, STAT1, STAT3, STEAP2, SUMO1, TAOK3, TBCA, TFAP2A, TIA1, TIPIN, TLK1, TM7SF3, TMEM50B, TOB2, TP53, TRIM16, TRIT1, TSC1, TSEN15, U2AF2, UBE2G1, UBE2V2, UIMC1, UNC119B, UPF2, USP7, VPS26A, VPS36, VRK1, VTA1, WBP11, WDR43, WDR76, XPO6, YIPF5, YWHAZ, ZNF286A, ZNF90

Column: 41467_2025_62619_MOESM7_ESM.xlsx-MEME_RIP_4sU-Unnamed_9; 41467_2025_62619_MOESM7_ESM.xlsx-MEME_RIP_4sU-Unnamed_10
Genes (204): AAGAB, ABLIM3, ABT1, ACBD3, ACBD5, ADAT2, AFAP1L1, AHCY, AKAP7, ALG6, AMD1, ANP32E, AP1S1, AP3B1, APOBEC3D, ARHGAP22, ARMCX5, ATP11B, BCCIP, C2orf76, CAPZA1, CAV1, CCDC137, CCDC34, CCDC66, CDK14, CEP63, CHRNB1, CINP, CLIC4, CNBP, CNIH1, COA1, CSNK2A1, DNAJC6, DNASE2, DTNBP1, DUSP11, DYM, DYNC1I2, DYNC2LI1, EBNA1BP2, EBP, ECT2, ELL, ERICH1, ETS1, FAM3C, FAR2, FBXO3, FGF1, FH, FKBP3, FSD2, FUNDC1, GNPDA1, GNPDA2, GRIN2B, GTF2E2, GTPBP8, HACL1, HAUS8, HBS1L, HDAC2, HERPUD2, HIPK3, IFT74, IFT81, IMPACT, INPP5A, ISY1, ITGA6, ITSN1, KIF1B, LAMP2, LAMP3, LARP1B, LAYN, LEO1, LEPROTL1, LONP2, LRRC27, M6PR, MAGEA4, MAP3K3, MCCC1, MCMBP, MCTP1, METAP2, METTL17, MFN2, MIS18A, MKKS, MORF4L1, MOXD1, MRTO4, MYO1C, NALCN, NDUFAF4, NMD3, NME1, NPLOC4, NUDT2, NUDT7, NVL, OARD1, PAFAH1B1, PAFAH1B2, PAPOLA, PCYT1A, PDIA6, PFDN1, PGM2, PIN4, PITPNC1, PLAGL1, PNPT1, POC5, POM121, POPDC1, PPIG, PPIH, PPP2R5A, PPP3CA, PPT1, PRKAR1A, PSMB7, PSMD11, PSMD5, PSMD7, PTPN9, QTMAN, RAB2A, RAB7A, RAD54B, RALGPS2, RAN, RAP1B, RBM45, RDX, RECQL, RHNO1, RNF38, RORA, RPAP3, RRP15, RUFY2, RUFY3, SAR1A, SEC24C, SEC63, SEPSECS, SF3B4, SFPQ, SIKE1, SLC35D2, SMIM7, SNTB1, SPATS2, SPIN1, SRPRB, STAT3, STEAP2, STRAP, SUMO1, TAOK3, TBCA, TFAP2A, TGDS, TIA1, TIPRL, TLK1, TM7SF3, TMEM50B, TOB2, TRAK2, TRIM21, TRIQK, TRIT1, TSC1, TSEN15, TXN2, UBE2G1, UBE2V2, UIMC1, UNC119B, UPF2, USP7, VIM, VPS26A, VPS36, VRK1, VRK2, VTA1, WBP11, WDR43, WDR76, XPO6, YIPF5, YWHAZ, ZNF286A, ZNF732, ZNF90, ZWILCH

Column: 41467_2025_62619_MOESM10_ESM.xlsx-Figure_5D-Unnamed_1
Genes (812): AAMDC, ABCB7, ABCF1, ABHD17B, ABI1, ABT1, ACAT1, ACOT13, ACTL6A, ACTN4, ADGRE5, ADPRS, ADSL, ADSS2, AGA, AGBL5, AHCY, AIFM2, AIMP2, AKR1B1, AKR7A2, ALKBH1, ALKBH2, ALKBH6, ANGPTL4, ANP32E, ANXA2, ANXA4, ANXA6, AP1B1, AP1S1, AP2A2, AP3B1, APBB2, APP, ARFRP1, ARHGDIA, ARL2, ARL3, ARMCX6, ARMH3, ARNT, ARPC4, ARPC5, ASAH2, ASB14, ASB7, ASNS, ASNSD1, ATG4C, ATP5MF, ATP5PO, ATP6V0C, ATP6V0E1, ATP6V1E1, ATP8B3, AZIN1, BAIAP2, BBS2, BCAP31, BCAS4, BCAT2, BCKDK, BIN3, BIRC5, BLVRB, BORA, BORCS5, BRMS1, BZW2, C12orf56, C12orf57, C1orf198, C1orf50, C2orf76, C5orf58, C8orf76, CABYR, CACYBP, CALB2, CALM2, CALR, CAMTA1, CAPNS1, CAPRIN1, CAPZA1, CARMIL1, CAV1, CBR3, CCAR1, CCDC124, CCDC167, CCDC22, CCDC28B, CCDC32, CCDC66, CCDC9, CCDC91, CCNA1, CCND1, CCNH, CDADC1, CDC123, CDC42EP3, CDC45, CDC6, CDCA8, CDIN1, CDK10, CDK8, CDPF1, CENPP, CEP57L1, CERS2, CETN3, CFAP20, CFAP298, CFAP418, CFL1, CHAF1B, CHCHD1, CHCHD5, CHMP4A, CHRNB1, CHURC1, CIAPIN1, CIB1, CKLF, CKS1B, CLASRP, CLGN, CLIC4, CLIP3, CLK3, CNBP, CNIH1, CNOT9, CNTD1, COA1, COG1, COG5, COG7, COMMD1, COMMD9, COPE, COPG1, COPS4, COPS7B, COPZ1, COX15, COX16, COX7B, COX7B2, COXFA4, CPVL, CRABP2, CRYZL1, CSNK2A1, CSRP1, CSTB, CTNNBL1, CTNS, CUTA, CUTC, CWC15, CYB561A3, CYB5B, CYP20A1, CYREN, DAD1, DBI, DCUN1D4, DDIAS, DDX39A, DDX46, DDX56, DEGS1, DGKA, DHCR24, DHRS7, DIPK1A, DMKN, DNAH14, DNAJB1, DNAJC30, DNAJC7, DNAJC8, DNASE2, DNM1L, DNTTIP1, DPCD, DPM2, DPM3, DR1, DRC9, DRG1, DTNBP1, DTX3L, DTYMK, DUS3L, DUSP11, DYNC2LI1, DYNLT1, DYNLT2B, DYRK4, EBNA1BP2, EBP, ECHDC1, ECI2, EDC3, EDF1, EEF1AKMT1, EHMT2, EIF2A, EIF2B1, EIF2B4, EIF3D, EIF3K, EIF4A3, EIF5AL1, EIF5B, EIF6, ELOC, ELOVL4, ELP6, ERCC3, ERGIC2, ERH, ERICH1, ERLIN1, ETFA, EXOC1, EXOC3, EXOSC1, EXOSC10, EXOSC5, EZR, FAHD1, FAM162A, FAM241B, FAM32A, FAM89B, FAR1, FAR2, FARSA, FEZ2, FIP1L1, FKBP15, FKBP4, FRA10AC1, FSTL1, FUNDC1, GABPB1, GAD1, GAGE12D, GAGE12F, GAGE12I, GAGE12J, GAGE2A, GAGE2B, GAGE2C, GAGE2E, GAGE8, GARIN5A, GDPGP1, GEMIN2, GEMIN7, GFPT2, GKAP1, GLRX, GLRX3, GMNN, GMPR2, GNPDA1, GORASP2, GOSR2, GOT1, GPAT3, GPN3, GPR108, GRIN2B, GSTM4, GTF2F1, GTF2H5, H2AB2, HACL1, HADHA, HAUS1, HBS1L, HCCS, HDAC2, HDDC3, HERPUD2, HGS, HIF1A, HIRIP3, HLA-B, HLA-DMA, HM13, HMGCL, HMGN5, HMOX1, HMOX2, HNRNPA1L2, HNRNPM, HS2ST1, HSD17B10, HSD17B4, HSP90B1, HYAL3, IFI6, IFITM1, IFITM2, IFITM3, IFT25, IFT27, IFT38, IFT81, IMPACT, ING2, IP6K2, IQGAP1, ISY1, ITGA6, ITPA, ITSN1, KARS1, KCNMA1, KCTD19, KIF9, KLF6, KNOP1, KPNA2, KRT34, LAGE3, LAMP1, LAMP3, LANCL2, LAPTM4A, LAPTM4B, LARP1B, LARP7, LASP1, LDHA, LDHB, LEPROTL1, LETMD1, LITAF, LLPH, LMO7, LOXL1, LRPAP1, LRRC41, LSM3, LUC7L2, LUC7L3, LYAR, LYRM7, M6PR, MACO1, MAD1L1, MAEA, MAGEA12, MAGEA4, MAK16, MAP1LC3B2, MCCC1, MCMBP, MCTP1, MED11, MED19, MED21, MESD, METAP1, METAP2, METTL6, MFGE8, MGST1, MICA, MICB, MICOS10, MIS18A, MIX23, MKKS, MKRN3, MKS1, MOB4, MORF4L1, MORF4L2, MOXD1, MPHOSPH6, MPP1, MRI1, MRPL12, MRPL15, MRPL16, MRPL21, MRPL22, MRPL30, MRPL32, MRPL4, MRPL40, MRPL48, MRPL52, MRPL9, MRPS10, MRPS18A, MRPS23, MRPS24, MRPS26, MRPS30, MRRF, MRS2, MRTO4, MSN, MTFR1, MTHFD2, MTSS1, MTX2, MYADM, MYL12B, MYL6, MYL9, NAGA, NAPA, NCAPG2, NCBP1, NCOA5, NCOR1, NDRG3, NDUFA10, NDUFA7, NDUFA9, NDUFAF4, NDUFB1, NDUFB6, NDUFB7, NDUFB8, NDUFS6, NECAP2, NEDD1, NEDD8, NFS1, NKAPD1, NME1, NMI, NOAZFP, NOC4L, NOL12, NOP10, NOP58, NR0B1, NR2C2, NRP2, NSFL1C, NSMCE1, NTAQ1, NUB1, NUBP1, NUCKS1, NUCLEOLIN, NUDC, NUDT2, NUDT6, NUDT7, NUFIP2, NUP93, NUTF2, NXN, OARD1, ORC4, ORC6, OTUB1, P3H1, P3H2, PAFAH1B1, PAFAH1B2, PAIP2, PARG, PARK7, PARP1, PCCB, PCM1, PDK2, PDXK, PDZD11, PEX14, PFDN1, PFDN2, PFDN4, PFKL, PFKP, PFN1, PGAM1, PGM2, PGRMC1, PHB1, PHC3, PHGDH, PHKB, PHLDA2, PHPT1, PIAS2, PIGP, PIGU, PIH1D1, PIN4, PIP4K2C, PKM, PLAA, PLAC8, PLAUR, PLGRKT, PLK1, PLP2, PLPP2, PLRG1, PMF1, PMM1, PMPCA, PNPT1, PNRC2, POC1B, POLE, POLR1H, POLR2E, POLR2F, POLR2J3, POLR3C, POLR3K, POPDC1, PORCN, PPA1, PPIB, PPIF, PPIG, PPIH, PPME1, PPP1CB, PPP1R7, PPP3CA, PPP5C, PPT1, PRKAB1, PRKCSH, PROCR, PRPF19, PRPF3, PRPF31, PRPF39, PSIP1, PSMA5, PSMB2, PSMB3, PSMB5, PSMB8, PSMC1, PSMC4, PSMD11, PSMD7, PSME3IP1, PSORS1C1, PTMA, PTPN1, PTPRR, PTTG1IP, PWP1, RAB14, RAB2A, RAB7A, RAB8B, RALGPS2, RBM4, RBM45, RBM4B, RBMX2, RBMXL1, RBX1, RCC1, RCN3, RDX, RFC2, RHBDL2, RHOXF2B, RHPN2, RINT1, RIOK1, RMP24, RNF14, RNF216, RNF5, ROBO3, RPA2, RPAP3, RPF1, RPN2, RPP30, RPUSD3, RRP1, RRP7A, RSU1, RTF2, RTL8A, RTRAF, RUFY2, S100A11, S100A2, SAMD12, SAMM50, SAP30, SARNP, SASS6, SCAF8, SCAMP3, SCNM1, SCOC, SDHAF2, SDHAF3, SEC31A, SEC62, SEC63, SEPSECS, SERGEF, SERPINE1, SEZ6L2, SF3A1, SF3A2, SF3A3, SF3B4, SFPQ, SFR1, SGF29, SGO1, SH3BGRL3, SIKE1, SLC1A5, SLC29A1, SLC35A2, SLC3A2, SLC9A1, SLIRP, SMC5, SMG9, SMIM8, SMN2, SMU1, SMYD5, SND1, SNRNP27, SNRNP40, SNRNP48, SNRPB2, SNRPC, SNU13, SNW1, SOD1, SOHLH2, SP110, SPC24, SPMIP4, SPR, SREK1IP1, SRI, SRP14, SRPK1, SRRM2, SRSF11, SSBP3, STAM2, STAT1, STAT3, STEAP1, STEAP1B, STEAP2, STRADA, STRAP, STXBP2, SUCLA2, SUCLG1, SUMO1, SUN1, SUPV3L1, SWSAP1, SYCE1, SYNJ2BP, SYTL3, TADA2A, TAF5, TAF9, TATDN3, TAX1BP1, TAX1BP3, TBC1D10A, TBC1D31, TBC1D5, TBCA, TCEAL9, TCERG1, TCF25, TDRD3, TECR, TFPI2, TFPT, THAP3, THOC7, TIA1, TIGD1, TIMM17A, TIMMDC1, TIMP1, TIPRL, TK1, TM9SF4, TMEM109, TMEM138, TMEM14C, TMEM192, TMEM205, TMEM256, TMEM39B, TMEM43, TMEM45A, TMEM50A, TMEM50B, TMEM63B, TMEM69, TMEM97, TMLHE, TMOD3, TMSB4X, TOLLIP, TOMM34, TP53, TPM3, TPX2, TRAP1, TRAPPC3, TRIAP1, TRIM16, TRIM21, TRIM24, TRIM62, TRIQK, TRMT2B, TRMU, TSEN15, TSLIG2, TSPAN4, TTC1, TTC5, TUBA1A, TUBB2A, TUBB2B, TUBG1, TVP23B, TWF2, TXN2, TXNL1, U2AF2, UBE2K, UBE2L3, UBE2V2, UBE2W, UBL7, UBXN4, UBXN8, UCHL5, UCKL1, UCP2, UHRF2, UPF1, UPF3B, UQCC6, UQCRH, UQCRHL, USP49, USP8, UTP11, UXT, VIM, VPS26A, VPS72, VRK2, VSTM1, VTA1, WASHC5, WBP11, WBP4, WDR18, WDR43, WDR76, WSB1, XAB2, XAGE1B, XRCC1, YBX2, YWHAG, YWHAZ, ZC3H14, ZC3H7A, ZCCHC4, ZFR, ZMAT2, ZNF160, ZNF280C, ZNF622, ZNF732, ZNF814, ZNG1A, ZNG1B, ZSCAN22, ZW10

Column: 41467_2025_62619_MOESM10_ESM.xlsx-Figure_5D-Unnamed_4
Genes (165): AFAP1L1, AGAP3, AKT2, AMD1, ANKRD11, ANKRD13A, ANKRD34A, AP3D1, APBA2, ARHGAP22, ATAD3A, BRD3, BRD4, BRD7, CASZ1, CBX4, CCDC69, CCM2, CCNY, CDH24, CHFR, CHUK, CIZ1, CLBA1, CTF1, CUX1, DSEL, E2F4, EOLA2, EPHB4, EPN2, ERO1A, ESRRA, FAM171A1, FBH1, FBRS, FBXO6, FBXW11, FGD1, FLOT2, FNBP1, FOXM1, GID4, GMIP, GOLIM4, GTF2E2, GTSE1, HDAC5, HDGF, HIP1, INPP5A, ITPK1, ITPR3, ITSN2, JOSD1, KDM2B, KIAA0513, KIF1B, KIF3C, MAP3K2, MAP3K3, MAP4K4, MARK4, MEGF9, MEX3D, MLLT1, MLXIP, MPRIP, MROH1, MTSS2, MYBL2, NAA38, NACC2, NALCN, NAT14, NCOA7, NCOR2, NFATC3, NPIPB11, NPLOC4, ODC1, PALM, PDCD7, PGAP6, PHACTR1, PHACTR4, PHC1, PIGA, PIK3R2, PIP4K2A, PIP4K2B, PKN1, PKP4, PLAGL1, PLCB3, PLEKHM2, POM121, PPP2R5A, PPP6R1, PTPN9, PXN, QTMAN, R3HDM2, RAPGEF1, RASSF3, RBCK1, RBMS2, REPS2, RHOF, RNF19B, RUBCN, RUFY3, S1PR2, SESN2, SIPA1, SLAIN2, SLC20A2, SLC25A44, SLC25A51, SLC26A2, SLC27A4, SLC35D2, SLC35F1, SLC36A1, SMARCA4, SNX16, SPATA20, SREBF2, SRF, STK10, STK25, STK38, STK40, STX10, STX16, SUGP1, SYNGR3, TBKBP1, TMEM158, TOP1MT, TRABD, TRAF7, TRAK2, TRIM25, TRIM37, TRIM58, TRIOBP, TSC1, TXNDC11, UBALD2, UBAP2, UBXN6, UHMK1, USP22, USP36, USP6NL, VSIG10, WDR62, WDTC1, WNT5B, XPO6, ZNF286A, ZNF335, ZNF777, ZNF787

Column: 41467_2025_62619_MOESM10_ESM.xlsx-Figure_5D-Unnamed_7
Genes (25): AASDHPPT, ABHD3, ABITRAM, ACP6, CFAP300, CLDN10, CYCS, DIMT1, DNAJC28, FBXO4, G6PD, GAGE1, GMFB, GPM6B, GPX3, IFNGR1, ING3, MAX, NACA, PCYOX1, PFN2, PLS1, RIOX2, SYCP2, UGGT2

Column: 41467_2025_62619_MOESM10_ESM.xlsx-Figure_5D-Unnamed_10
Genes (175): ABCC1, ABCC4, ABHD6, ADAM22, ANGEL2, ANKRD27, ANKRD54, ARHGAP12, ASAH1, AZIN2, BBOF1, BMAL2, BMPR1B, BRI3BP, BTBD6, C10orf95, C5orf24, C8orf82, CAMK1D, CAPN5, CASD1, CCDC117, CD164, CD99L2, CDC14B, CEBPB, CEP95, CHST12, CIPC, COP1, CTU2, CXCL2, CYP27C1, CYTH3, DGCR6, DGKZ, EEIG2, EIF4ENIF1, ESYT2, EZH1, FAM149B1, FAM169A, FAM171B, FAXC, FGF12, FHOD3, FRS3, GALNT1, GAS6, GCLM, GCSH, GLRB, GMEB1, GNA12, GSAP, HCN2, HDDC2, HECTD2, HERC2, HHEX, HINFP, IL6ST, INSYN2A, IRAK1, ITCH, JADE2, KBTBD2, KDM6B, KIAA1549, KIF13A, KLHL36, LY6E, MAMLD1, MAP2K5, MAP3K15, MARCKSL1, MARK1, MEF2A, MEX3C, MIMS2, MNT, MRAP2, MYPOP, NACC1, NADK2, NAE1, NBL1, NEK7, NENF, NET1, NHSL3, NICOL1, NKX2-5, NR2F6, NTAN1, OGFRL1, OXR1, PAK3, PANK2, PAX6, PGCKA1, PHF20L1, PIK3AP1, PLCB4, PLEKHF1, PLEKHO1, POU6F1, PPM1G, PPP2CA, PPP6R2, PRICKLE1, PRKD3, PRR16, PXMP2, RAB40C, RAF1, RALGDS, RBMS1, RC3H2, RDH14, REEP2, RFX2, RIMKLA, RNASET2, RNF125, RPUSD1, SEMA3C, SLC29A2, SLC39A13, SLC45A4, SLC71A1, SMAD1, SMIM13, SORT1, SPIRE1, SS18L1, SSH1, STK38L, STRBP, STX11, SUSD1, TCF7, TDRD9, TES, TIMM44, TIPE3, TMEM238, TMEM259, TMEM263, TMEM44, TMEM62, TMEM9B, TNRC6C, TOPBP1, TP53BP2, TP53RK, TP73, TTPA, TTYH3, UBE2E3, UNC93B1, USF3, USP44, VGLL4, VTI1B, WASL, XAGE1B, YES1, YTHDF1, ZBTB25, ZFYVE9, ZIC5, ZNF140, ZNF165, ZNF675
